Paper: PMC6059363
Gene lists read by software from the paper's tables and supplementary files (Rummagene). Names were converted to human gene symbols, whatever the organism studied; row order is not kept.

Column: v1.xml-Table_2-Specificity
Genes (8): CD8A, CD19, CD4, KLRB1, TIGIT, B3GAT1, CD14, CD38
